Paper: PMC12606128 (part 3 of 3)
Source: Rummagene, which extracts columns of genes from supplementary tables. Genes are given as human symbols even where the study used another organism, and not in the table's order.

Column: 41598_2025_22947_MOESM8_ESM.xlsx-Table_S2-Unnamed_2
Genes (1204): CYTH3, R3HDM4, MRPL57, SGIP1, TMEM266, INTS11, F8A1, TMEM115, PABPC1, IRAG1, CARD16, FGF5, CEMIP2, RBMS3, GNG11, ELL2, ZSWIM3, MAPKAPK2, HIVEP1, NAA15, PIN4, RPS8, BAZ1A, NCAPD2, MANF, FERMT1, RBIS, CRLF1, RPL28, BTG3, TXNL4A, KDM4B, NDC80, CBL, TPX2, WSB1, C12orf57, HOXC6, PRKAB2, CPTP, MMP14, CST3, ATP5F1E, CCNB1, DEDD2, DENR, RPL29, ACP1, UBN2, HSD17B12, UBXN2B, RPS19BP1, ZNF48, RBM18, PCMT1, RPL27, RPL13A, BRPF3, PLK2, ATXN2L, GSPT1, LRWD1, AHSA1, EID2, BCCIP, NKAP, SLC26A1, GRN, PIP5K1A, SEMA5A, SMAP1, RPL36AL, YTHDF3, RAB14, KDM2A, CHCHD2, NDUFB10, RNF126, YTHDF2, VAMP3, HINT1, LGALS3, MAGOHB, NPTX1, TP53INP1, SYMPK, SRPRB, RPS12, PNMA1, BATF3, MAP3K13, TRAM2, FZD2, CDC16, UBA52, KDM3B, LMNA, HSPA5, SRSF5, FOXK2, ACSL3, KLHL21, CETN3, SRFBP1, RPL22L1, UQCRH, ZBTB24, RPL36, EEF2, GLA, ATP5PD, CHMP2A, PITRM1, RPN2, LYAR, RPL8, ARSK, RPS27L, TTYH3, LAMTOR5, GOLGA3, PAFAH1B1, OGFOD1, TKT, FOSL1, DSP, EXOC6, MRPL52, NCDN, TRNP1, PWWP3A, ARFGAP1, ACSL1, UROD, CELF1, ZNF658, CHAC1, CERCAM, PTPN1, MFGE8, ZNF532, NFU1, RRM2, SLC25A44, NDUFA6, PTH1R, MRPL36, ELOB, RPL35, POLA1, ARRDC3, DYNLL2, GOLGA2, LDB1, MBTPS2, BCL2L12, SELENOF, EML2, FCRLB, TMEM250, NCOR1, NDRG1, P4HA1, DDX46, VCP, ARLN, SNRNP27, UBL5, BANF1, SUPT6H, ZMYND19, IDI1, DCTN3, HOXB4, GPR37, OAZ1, EPHB2, PSMA4, CENPW, STEEP1, MRPL15, AMZ2, PPP1R10, ALG11, SPIN4, CWC15, COX7A2, ANXA1, MEIS3, FZD4, TPM2, FRS3, RPL13, RPSA2, MYO10, ALKBH5, HSPA8, MED18, UBXN8, SLFN5, CNBP, ATP5ME, MCM3AP, ZNF865, SRPRA, APOL2, TCF12, GTF3C6, HNRNPK, RPL14, BTF3, UBE2C, SIL1, SEC22B, ZFP36L1, CLEC11A, MSI2, GIT1, DCLRE1A, MGRN1, CDC37, NR2C2, LPAR1, GANAB, RASA1, VCAN, TMEM214, TCEAL8, BOLA1, FBXL20, NUP153, RPL31, ANXA10, CLDND1, PSMD10, NECTIN1, DTX3, RIOK3, TXN, CHD3, BTG1, TBC1D20, LIMA1, TXNDC17, ECI2, FAM120A, PRKDC, TMEM35A, C1QBP, TWF2, MAEA, RNF11, TMED10, TSLIG1, DYNLL1, NUCB1, ZNF114, TGFBR2, DECR1, TNPO1, ZNF2, RNASEH2B, SREK1IP1, P3H1, SPTLC1, YAF2, BIN3, PITPNC1, RPL26, NOL7, MED24, PORCN, RPL34, UHRF1, NSL1, UBR4, ODC1, INCENP, EIF4EBP1, CDK19, ZCCHC24, ACTN1, SERPINB2, MEN1, ZDHHC8, CTNNA1, KLF2, FYN, DDX55, UPF3B, CFAP68, MAP4K5, RPL41, NOPCHAP1, COPB2, BMS1, MRPL18, EP300, RTRAF, URI1, DEF8, TSPAN4, PSMC2, PIM3, EHD1, PSMA1, PIK3C2A, PSMD8, NT5E, METTL1, PIP4K2B, SS18L2, TOMM20, FXR1, RNASEH1, GADD45GIP1, RPLP0, SPON2, TM2D1, PEPD, TGFBR1, HMGN1, RPL7A, MAX, ELMOD2, SNX7, SNRK, DMAC1, HOXB5, ARFIP2, RPS15A, MTFR2, CHAF1B, SLC66A1, ZNF611, CCDC137, COX7B, METAP2, ST8SIA1, GSE1, TOMM7, PDCD2, OXTR, ERGIC3, POGZ, DSTYK, LAPTM4B, RAD51C, STIM1, SLC35A5, GEMIN2, DNAJA1, ING3, TUBB4B, NUP133, SH3BP4, ABCF1, RBM43, FOXK1, CEP55, ZNF93, UBE2R2, PITX1, COL6A1, POLR2L, LPP, COX7C, HSP90AA1, MRPL51, TBX18, INO80E, B4GALT2, MMP2, RANGAP1, CDK6, SDCBP, APP, NEDD1, LAMB3, SLC71A2, PTGR1, RPS25, HNRNPAB, ELP3, ZNF512B, POMT2, PLCE1, KPNA2, CDC34, AHNAK, CACYBP, FEM1B, EIF3M, POLR2K, NSMCE4A, PLBD2, TM4SF1, IFI16, NEO1, SMIM20, DAAM1, RPS5, TUFM, BRD2, AKAP12, SETD2, FLOT1, HEXIM1, HMGN3, MRPL58, TMEM230, PSMB7, ACBD5, FOXC1, SOX9, RBMX, MAP1A, CDCA5, PSMD11, LYNX1, STAG1, SLC36A1, MRPS23, AP5M1, NUCKS1, ARIH2, PPP3R1, SLC7A6, SAMHD1, TM9SF3, NUDT1, KHSRP, RPL12, STC2, RLF, MRE11, SLC39A3, NDUFA1, COPRS, DDX41, SLC12A6, VAMP4, CLSTN1, C6orf62, MTDH, PALM2AKAP2, FGFR1, MYL6, ANAPC11, SRP9, PSMC3, GRHPR, CCDC25, GABARAPL1, SURF2, EIF6, H4C3, PRKCI, NFX1, TMEM63A, PDPR, SUMO2, AP3D1, GNAS, TMED5, CYGB, PRORP, ATP5F1B, NANS, PRDX2, ZRANB1, TUBA1A, SSR2, COA4, SNRPD2, LMAN2, FBRS, GTF2F2, UFD1, LMNB1, RPL23, CANX, COMMD3, IL7, RPS27, ATP5MF, S100A13, SLC39A4, SEC62, STARD3, CLASRP, COX6A1, VPS26A, ZNF839, GEMIN6, PSMA5, CKAP2L, TSC22D1, ARHGAP10, PLAC9, GDI1, SETD7, COPS9, HNRNPUL2, CHN1, TMEM184B, SSR3, CCN1, EBP, ZSWIM9, BICRAL, LXN, H2AZ2, TAF1D, OCIAD1, KAZN, RPS18, MGST1, CLINT1, ARL4C, RBM5, ARMCX1, ANAPC7, TP53I3, RPS27A, USP4, ORC6, SQSTM1, COA1, HEXB, NFKBIA, MORN2, SGCB, DDX5, SURF6, RPL32, RPL38, GLRX2, NAP1L4, MPHOSPH8, NF1, HSP90B1, NUDT19, ERGIC1, HDDC2, TTL, RPS23, ATP5PF, SCML2, CGGBP1, HPRT1, ERBB3, KMT5A, YWHAQ, GNL2, KIAA0930, ELAC2, OGFR, ADM, BID, ZNF106, SRSF2, TRPA1, ZFP91, TMEM63B, TMED9, RANBP1, KATNB1, CDC123, TBX3, MAGOH, HNRNPDL, PSME2, PTK7, TXNDC15, SUB1, GPN1, AKAP8, PRP4K, CMTM6, TCF3, MYBL2, CTSD, SLIRP, EBNA1BP2, TAOK1, TMEM126A, POM121, ATG16L2, CRIM1, MRPS15, PGK1, SMIM19, MAML2, NDUFS5, PDE2A, ZBTB21, VAC14, MOK, RACK1, TIMM8B, RRBP1, RPS21, RPL7, MRPL11, CCDC71L, RPL5, LRRIQ3, CNN1, PARK7, UBTF, GATAD1, GPX8, CAVIN1, ATP1B3, ARMC1, USF2, COXFA4, EPN2, ZCCHC17, RPS2, MAP4K3, ARL6IP1, R3HDM2, SLC8A1, EDEM1, NIBAN2, MORF4L1, EIF3I, JUNB, ELOVL2, ARL16, RPS6KA4, ASH1L, CHST14, JARID2, CRYAB, ZSCAN1, FH, STK33, CCND1, FAM43A, VEZT, HMCES, CD44, FHL2, HMGA1, MRPL20, ZNF599, MCM3, CTSC, TSPAN3, ZC3H18, PLS3, ZNF580, PIGG, MCTS1, MYL9, PSMC5, SPDL1, HADHB, TSGA10, ALG14, RNF7, GXYLT2, COX4I1, USP32, MXI1, SHKBP1, AKT2, E2F4, SNRPF, RPS7, MRPS6, STAT4, STEAP1, RPL37, CLPTM1L, RARS1, ZNF703, HSPA4, COA3, DYNC1I2, SRPK2, RAD9A, CENPE, FKBP14, CHCHD10, STOML2, KPNA6, LCE3A, RPL18, WIPI2, LAMTOR1, PNRC2, COL6A3, PFDN1, CWF19L2, GAK, CBR1, OSBPL1A, MZT1, TRA2A, COPS4, PDIA6, MSRB2, SCRN1, CHCHD1, TIMP3, NDUFB9, RPL23A, ACTB, NDUFB11, COX19, SFRP1, TUBB2A, NIPA1, ERF, FASTKD4, IFT56, RPSA, TLE1, ITGB3BP, VEGFC, CUL4B, VEGFB, CNN3, YARS1, HNRNPH3, BRD3, NRBP1, REEP5, SAP18, ZNF691, LMBR1, SHISA4, NME4, PPIA, ZNF503, MAP7D1, AKT1S1, HSPE1, CEPT1, ANXA5, TOP2A, NDUFB3, ANKRD12, REV1, TACC3, DNAJC16, CSTF2T, GRIPAP1, EID1, THOC2, KCNE4, TLE5, TPT1, BLZF1, ZNF83, NUP85, RPS26, ANXA2, KIF20B, GYS1, EIPR1, CXXC5, GARIN2, RPS20, RPS6, CSNK1G1, MCFD2, TERF1, COL4A2, RFX8, PSMD6, MTOR, ELOC, THBS4, HDAC7, SAV1, SETD5, POLH, NUS1, KLB, RPS4X, SYNJ2, PDCD10, APCDD1L, CYCS, PRMT2, ASF1A, SCAMP2, CSDE1, PLK1, PSMA3, PSMD3, SLC16A12, LTBP1, YWHAZ, SNRPG, RAET1G, KNTC1, POMGNT1, ITGB1BP1, SLC25A3, TSR3, PTN, COX5A, RPS24, PPTC7, IMP3, DCAF1, ECM1, RAB12, IRAK1, SGPP2, ECE1, SH3BGRL3, ARPC1A, PDCD5, CISD1, SCAP, RPL22, GNB2, MFSD1, GAP43, DDX39A, PURA, SSR4, DTYMK, APRT, CHP1, TIMM23B, PPP3CA, ZNRD2, ETS2, MALSU1, PLEKHM2, SSH1, COMMD8, GNPAT, TM2D2, ANGPT1, COPS5, TRIM8, LRRC7, EIF4G1, SPOP, NACA, BABAM1, NFIA, AK5, FEN1, ADAM9, NDUFS4, CALM3, APMAP, RNPEP, AATF, ALG2, KIF5B, SDC4, PNPLA3, SF3B6, PITX2, TBC1D10B, PSAP, TIMM13, GDF15, CDC25B, CCT2, RTL5, ATXN10, DHX38, LRP8, TAF1, ITPRIPL2, MTMR2, FAM53B, TMEM81, SERPINH1, SEC31A, LRRC4, S1PR3, PIM1, PIGK, RPE, PAPSS2, KDELR1, PSMG1, ZFPL1, SDF4, MARS1, TCOF1, G6PD, LRSAM1, RPL3, PPA1, PABPC4, MPC2, GLRX3, CDK12, NDUFC2, FMC1, CPNE7, TTC17, BBX, ANKRD28, MLH3, GPHRA, RHEBL1, COL5A1, RPL11, CAPZB, ANKRD54, PI4KA, RPF2, SCCPDH, HTATSF1, NOL8, CREB1, EIF2B2, SIPA1L1, IKBIP, TMEM9B, ABHD17C, RNF115, HS6ST1, ZNF608, SERBP1, ZC2HC1A, EMC7, RPS14, PRPF6, PAICS, RPL24, MTHFD1, SPIN1, PALLD, KMO, FARP1, MARK2, LAMP1, TRPV2, ATP5MK, NFIX, UBN1, SLC16A7, ILRUN, GPANK1, NALF1, NICOL1, CAAP1, COA6, RNF213, YIPF1, TTI1, CTHRC1, UQCRQ, CFAP20, DLG4, NDUFA12, TACC1, KIF9, SPCS1, NTM, CAPN2, OSGIN2, H1-2, PCID2, TRIM25, CDK2, MXD4, SDF2L1, PSMD1, SMIM12, LTBP3, EDEM3, UNC13B, PARP4, RPL10, ADAM15, HOMER3, CFAP36, PPP4C, RGS11, TPM1, ESD, ATP5F1C, SUCLG2, SET, GYG1, MAK16, ANO10, GARRE1, PSMC1, SLC35B1, RPP38, HACD3, ERG28, NELFE, CS, BLOC1S4, TJP1, PGRMC1, SOX4, TMX1, MLLT1, LSM3, TCERG1, APEX1, HLA-C, PIGS, TXNL4B, PRDX3, SLC26A8, NONO, BAG6, IGFBP3, ULK3, ZNF592, NDUFB1, NDUFB2, RPL21, SPTBN1, YBX1, ETFA, AHCYL1, ATF4, NDUFA5, QTRT1, MPDU1, LYPLAL1, HBD, RGS10, FKBP4, RCOR3, BORCS6, SGO2, XRCC5, EIF3H, H1-10, CRCT1, ATG3, TRIM14, PLD5, TIGD6, NDUFS8, EML1, LCE3D, GIGYF2, PDIA3, ALDH1B1, SMARCA2, FBXO22, KIF23, COX17, ACIN1, RPL19, CSNK1E, SMIM26, SDHB, ARV1, ORC4, SOCS1, TNRC6B, PAPPA, IL13RA2, UBE2V2, RPL30, CLEC2B, IFT74, RAB4A, MAP2K3, DKC1, KLC1, SNRPE, CEP170, POLR1F, HDAC8, DCXR, RPL9, LAMC1, GLTP, RABGAP1, LIMK1, QSER1, RPS11, CBX3, DNAJC19, EP400, SPECC1, TLE4, RPL4, ARL6IP5, ACAN, NEURL1B, UBE2Z, SIDT2, METTL5, UCHL3, LSM5, ZNF256, LRP10, MTCH2, ETF1, UBE2J2, THG1L, SOD1, NQO1, DKK1, CASP2, JUN, SMIM29, ATP5PB, UQCRB, PANX1, NME1, GDI2, ZPR1, DEPP1, REEP3, OBI1, ADIPOR1, DBI, CLPP, CDKN3, CETN2, TM2D3, MLF2, ZNF559, DYNC1LI2, ATP5F1A, NDST1, NDUFB6, CCDC144A, TSC22D3, MYADM, MYO18A, MIDEAS, NUMBL, ENY2, BBIP1, MIB1, TIMM8A, PLEC, NOM1, DDX6, NSRP1, ABL1, COX6C, MRPS35, FERRY3, EEF1B2, RABGAP1L, RASGEF1A, COL11A1, RPL15, NHERF2, MAP2K7, RNF40, FSAF1, CHRAC1, UBTD1, YEATS4, TMEM120B, HUWE1, RPL35A, MXRA5, RCN1, CALR, NCAPH2, DPY19L1, HOOK3, FXR2, TXNIP, MBNL1, S100A10, PYCR2, SAMD13, CLIC4, LTBP2, SAPCD2, UQCC2, COLGALT1, SUMO1, ERCC1, RPS3A, TRAPPC3, PKDCC, INAFM1, ITGAE, PHGDH, NUDC, CRTAP, KXD1, SEC11C, MSRB3, MAU2, FASTK, ALAD, MXRA8, DRP2, RPS19

Column: 41598_2025_22947_MOESM8_ESM.xlsx-Table_S2-Unnamed_3
Genes (1214): CCDC71L, ZNF256, KNTC1, LAMB3, STAT4, SREK1IP1, TBX3, PITX1, NPTX1, CCND1, PKDCC, ODC1, VAMP4, ITPRIPL2, ALAD, RANGAP1, CLDND1, DCXR, TSGA10, C1QBP, CENPW, CELF1, ZCCHC24, H4C3, CCT2, PSMD6, TMEM214, ABL1, SRFBP1, MAK16, IMP3, G6PD, CHN1, RFX8, TMEM266, RACK1, ACSL1, RAB14, GIT1, PRDX3, RAD51C, BTG1, RPL37, TIMM8A, SCCPDH, SPON2, REV1, RPL14, APOL2, NUDT1, MAGOH, SUPT6H, TRIM8, CDK19, INTS11, NIPA1, TCF12, CAPN2, THG1L, SIL1, UBE2R2, HSPA8, PARP4, URI1, CHCHD10, PITPNC1, TXNDC15, BRPF3, DTYMK, PDIA3, PSMC3, LYPLAL1, INCENP, LTBP2, ATP5F1E, SPTLC1, RPS19, ST8SIA1, EDEM1, UBR4, BAG6, ETF1, ZNF592, RPL21, RPL24, NECTIN1, TUFM, UBA52, NHERF2, NDUFS8, HEXB, ZNF691, DEF8, MSRB3, SMIM12, NCAPH2, RPL19, FLOT1, SRP9, COX7B, ZNF658, ANO10, TSC22D3, PSMC2, RPL36, CSDE1, RPL28, C12orf57, TERF1, RNF11, NDUFB1, TM9SF3, ATG16L2, HADHB, FKBP14, TMEM250, CRLF1, SF3B6, TJP1, RTRAF, SDF2L1, CERCAM, ZNRD2, SIPA1L1, SGO2, PCMT1, RNF126, THOC2, ATP5PF, CDK6, PLEC, AP5M1, ATP5ME, ORC6, MRPS23, SMIM20, FAM43A, UBE2J2, IFI16, CAVIN1, HMGN1, TBC1D10B, CST3, SLC12A6, ULK3, GTF2F2, PANX1, AKAP8, FMC1, NQO1, ZC3H18, PRMT2, CYCS, DDX46, TLE1, SOX9, MRPL18, PDPR, PSMD8, GDI1, NOL8, NCDN, ATXN10, ZNF608, PLAC9, RNF40, ANAPC11, SELENOF, GEMIN2, YAF2, PSMG1, ALG11, CACYBP, STAG1, NUDC, BID, NSRP1, TRIM25, ZBTB21, IFT56, MBNL1, ACBD5, NEURL1B, MMP14, OGFR, EID1, B4GALT2, COPS4, MANF, CBR1, EIF4EBP1, ATP5F1B, TRPA1, RPS7, SAMHD1, SYMPK, HSP90AA1, POGZ, ZCCHC17, C6orf62, APRT, OAZ1, SLC35A5, TMEM9B, MT-ND4, ILRUN, COXFA4, ARHGAP10, BLZF1, SQSTM1, ELOVL2, PPTC7, TACC1, MXD4, TCERG1, UQCC2, ABCF1, RPS6, JUN, EEF2, MCTS1, NICOL1, AKAP12, CHCHD2, CGGBP1, FYN, MT-ND5, CCNB1, QTRT1, SH3BP4, SEC11C, ITGB1BP1, TM2D1, CHCHD1, ARMCX1, PITX2, STEEP1, ATP5MK, MLH3, AHSA1, SLC16A7, POMT2, CMTM6, CETN3, KLB, MRPS15, RIOK3, ZNF599, NDUFA12, CDC25B, SDCBP, EPHB2, COA6, GYG1, DDX41, SYNJ2, NEO1, SLFN5, SUMO1, FGF5, F8A1, SURF2, FKBP4, GARIN2, TLE5, MPHOSPH8, RPN2, XRCC5, RPL32, PURA, PIM3, MT-ND3, ANXA10, LGALS3, DLG4, PRP4K, ACSL3, PIP5K1A, EML1, PRKAB2, TIMM23B, RPS27, CBL, NANS, PPP3CA, LRRC4, VCP, NUP85, BMS1, NCOR1, HDDC2, CRIM1, UBE2Z, LAMP1, ANAPC7, MYADM, RPS26, PRORP, GSPT1, GRIPAP1, RPS3A, DSTYK, SRPRA, SRSF5, MYL6, NDRG1, ADAM9, UBE2C, ECI2, MOK, PHGDH, HNRNPUL2, CLPTM1L, RPL3, SLC66A1, ZSWIM9, RPS2, CAST, CPTP, PRKDC, RPL13, HUWE1, COX5A, SRSF2, SLC35B1, CSNK1G1, SEC22B, CAPZB, CWC15, PGRMC1, SOCS1, AKT1S1, GRN, CDC123, RBM5, COX6A1, UBL5, UBTF, TGFBR1, SLC26A1, SLC25A3, ERGIC1, YARS1, ZNF580, EIF2B2, PPP1R10, KLC1, HIVEP1, RPL41, DMAC1, ATP5PB, ATF4, TBX18, RPL35, COX4I1, MTMR2, LIMK1, CTHRC1, RNASEH1, GTF3C6, PPP3R1, SNRPG, PSAP, TSLIG1, MAML2, NTM, AHNAK, NFX1, NONO, EIF6, ZFP91, NDUFB6, FBRS, GADD45GIP1, RPS11, ADAM15, FSAF1, ZNF559, TMEM230, FOXK1, CTSD, CAAP1, KMT5A, RPL10, FARP1, PNMA1, SH3BGRL3, SLC8A1, CPNE7, SET, HMCES, BABAM1, ELOC, RBM18, NSMCE4A, GATAD1, COX6C, NAA15, RRM2, MTOR, RASA1, INAFM1, COPB2, CFAP20, AMZ2, KAZN, COX7A2, SETD2, USP32, PTPN1, ARL6IP5, MIB1, TBC1D20, PTGR1, BOLA1, PSMD1, SSH1, MPDU1, PPP4C, RPL34, TXNIP, ELP3, TUBA1A, MARS1, ERGIC3, PIGS, NAP1L4, TIMP3, KXD1, TRIM14, PSMC5, GDI2, HACD3, HTATSF1, CUL4B, LMNA, TP53INP1, ETFA, CYTH3, PLK1, TMEM63B, BTG3, SS18L2, PRPF6, NME1, HSP90B1, MFSD1, LRP8, LAMTOR5, NUP153, FASTK, YTHDF2, PSMA3, ACTN1, DNAJC16, DDX55, QSER1, MIDEAS, RPS27A, RGS10, DNAJA1, TTYH3, NDUFB9, CLINT1, NOL7, NOM1, PIGK, LTBP3, H2AZ2, HSD17B12, EHD1, TWF2, BRD3, KATNB1, SDHB, ZNF703, ZNF512B, MRPL57, CHAC1, TLE4, PNPLA3, DDX6, EXOC6, ANKRD12, DPY19L1, DHX38, RPL9, PIN4, GLA, PRDX2, ELMOD2, MRPL15, SNRK, MRPS6, TM4SF1, STEAP1, CXXC5, SAMD13, MPC2, ZRANB1, SFRP1, VEGFC, ECE1, HSPA5, SGCB, RPS5, SNRPF, MT-ND2, SSR2, COLGALT1, MMP2, FXR2, FOSL1, LRP10, USF2, HINT1, TMED10, RPS25, TOMM20, UFD1, DKK1, PAPSS2, ZSCAN1, GAK, YBX1, STC2, CWF19L2, ELOB, RPL15, METAP2, TAF1, PTN, TXNDC17, GNG11, LRSAM1, ZNF114, DBI, PSMD10, EIF3H, TMX1, ASF1A, RPL4, ADM, SPIN1, RBIS, NSL1, LPP, NDUFS5, NRBP1, FZD2, IRAG1, OSGIN2, EIF4G1, NDUFA6, TAF1D, H1-2, LAMTOR1, MBTPS2, FEM1B, MYO18A, MT-ND1, LAMC1, HNRNPH3, MXRA8, YWHAQ, UBN1, NFU1, REEP3, DCLRE1A, EDEM3, SUMO2, ETS2, LMAN2, DEPP1, MTCH2, NUP133, MFGE8, MTFR2, PEPD, OCIAD1, SLC16A12, TM2D2, HPRT1, KIF20B, SLIRP, TCF3, MRPL58, MAU2, EEF1B2, TRAM2, TPX2, PDCD2, STARD3, SUB1, ACAN, FRS3, SPOP, POMGNT1, FAM120A, ZNF611, RLF, STOML2, EP300, LPAR1, KHSRP, PFDN1, SSR3, SERPINH1, RBMS3, PIM1, CTNNA1, RAB4A, PWWP3A, CS, S100A13, ELL2, TMEM184B, UQCRH, KLHL21, ZSWIM3, FHL2, ZNF2, SLC7A6, KIF5B, KDM3B, GLTP, SAPCD2, GABARAPL1, PSMA4, CLEC2B, RPL11, UQCRQ, CANX, MAP2K3, MRPL11, CHST14, R3HDM4, GXYLT2, EP400, GLRX2, ALG2, SIDT2, ESD, RPL8, LTBP1, SMAP1, ACP1, COL6A1, APMAP, AK5, IL13RA2, TM2D3, USP4, MSI2, LYAR, CDC34, SPTBN1, CALM3, NDUFB11, EIF3I, TKT, GSE1, NACA, ALG14, GAP43, ADIPOR1, COA3, ZNF503, HNRNPAB, FZD4, KLF2, TMEM35A, RPS4X, SMIM19, DRP2, ATG3, RPL5, YEATS4, RPL30, NIBAN2, PSMD11, LAPTM4B, DYNC1I2, HSPE1, MAP3K13, MAP4K3, APP, RPS27L, NUCKS1, ZFP36L1, VAMP3, NELFE, ZFPL1, PAFAH1B1, TRNP1, TBCEL-TECTA, HNRNPK, MEIS3, ARL4C, NME4, TMED9, CARD16, DYNLL1, S100A10, APEX1, COL4A2, TTC17, RPL29, ARPC1A, GYS1, UBXN8, AATF, RPLP0, CFAP36, MED24, FAM53B, MLLT1, NCAPD2, ITGAE, CNBP, TMED5, SPECC1, NFIA, BAZ1A, COMMD3, RARS1, GNAS, IRAK1, NUMBL, SLC25A44, BICRAL, ZNF83, ARFIP2, RBMX, SCAMP2, METTL5, NKAP, SCML2, GOLGA2, MARK2, LCE3D, HBD, CLEC11A, SMARCA2, SHISA4, ZNF865, HSPA4, POLH, SCAP, FOXK2, PI4KA, GEMIN6, RPS14, PSMB7, IL7, ATXN2L, COX19, CRTAP, PRKCI, AP3D1, ZNF532, PITRM1, TIGD6, RPSA, TPM1, TSC22D1, PSMC1, VCAN, RNPEP, RBM43, ACTB, HOMER3, CDC37, ALDH1B1, SAP18, UBN2, DSP, METTL1, NDUFA1, GOLGA3, RPS12, CCDC137, RANBP1, MXRA5, S1PR3, MGRN1, ANKRD28, E2F4, YIPF1, HMGA1, KPNA2, IKBIP, TPT1, KDM2A, OBI1, SERBP1, GNL2, RPL26, NDUFB10, GARRE1, ANGPT1, RNF115, ZMYND19, ANXA2, GANAB, PCID2, UBE2V2, HMGN3, ANXA1, DTX3, CHAF1B, TIMM13, RNF213, ARV1, SERPINB2, POLR2K, LRRIQ3, TAOK1, DYNLL2, SEC62, SNX7, RPS23, KIF9, ERF, CEP55, CNN3, TMEM81, ZNF48, KIF23, RPL22, GIGYF2, STK33, PLEKHM2, NOPCHAP1, PARK7, CLPP, MTHFD1, RPL36AL, LSM3, SLC39A3, ARFGAP1, RGS11, COPRS, CALR, RABGAP1L, DEDD2, CSTF2T, RPSA2, APCDD1L, RAET1G, DECR1, TMEM63A, SGIP1, OSBPL1A, MGST1, TXNL4B, TNRC6B, NALF1, GPANK1, H1-10, PABPC4, FBXL20, ARLN, JARID2, KPNA6, BCCIP, NT5E, DDX5, SHKBP1, ZNF106, ZPR1, NUDT19, TPM2, ASH1L, PGK1, KCNE4, ATP5F1A, MORF4L1, LRRC7, COX17, MXI1, CEMIP2, SOX4, PIP4K2B, ELAC2, SRPK2, DKC1, PLS3, CTSC, BLOC1S4, MEN1, SOD1, NDUFA5, HDAC8, RPS19BP1, MAP2K7, MAGOHB, GPHRA, MSRB2, MTDH, PAICS, TRA2A, COPS5, NDUFS4, ARL16, BBIP1, ATP5PD, VPS26A, GNPAT, RPS24, RPL13A, HOXC6, EID2, SDF4, COL11A1, SDC4, PDCD10, RPL22L1, LXN, P3H1, FGFR1, R3HDM2, GRHPR, FASTKD4, MED18, TMEM115, ING3, SLC36A1, LRWD1, RPP38, SRPRB, YTHDF3, UBXN2B, TXNL4A, TRPV2, PSMA1, ANKRD54, SMIM26, TCEAL8, AKT2, PALLD, ZNF93, MAP1A, MRPL52, RPL18, GPX8, FOXC1, PNRC2, CENPE, RPE, CDKN3, LMBR1, BATF3, MT-CO2, GPN1, PIK3C2A, COA4, ZC2HC1A, UNC13B, CCDC144A, ACIN1, NUS1, BANF1, EBP, OXTR, ARSK, CBX3, CCN1, TRAPPC3, EIPR1, HDAC7, TACC3, EPN2, NDUFB3, KMO, MT-CYB, TP53I3, POLR1F, REEP5, DCTN3, CISD1, RPL7A, CYGB, BRD2, PLCE1, PAPPA, SUCLG2, TSPAN3, EML2, JUNB, SLC39A4, RPL38, DENR, COA1, MALSU1, MCM3AP, EBNA1BP2, RAD9A, SMIM29, ARMC1, SAV1, CDC16, MCM3, LYNX1, CRCT1, CDK2, MORN2, RPS15A, IDI1, CDK12, NUCB1, ORC4, MRPL51, DAAM1, MRPL36, TSPAN4, COL5A1, SPCS1, ITGB3BP, POM121, RHEBL1, PDIA6, RPS6KA4, CEPT1, SLC71A2, UPF3B, RPS18, PLK2, MYBL2, PABPC1, COMMD8, RNF7, KDELR1, RPL7, ERG28, ZNF839, MAP4K5, PPA1, IGFBP3, NFIX, NF1, DCAF1, SNRNP27, MZT1, RPS20, ALKBH5, ATP1B3, CHMP2A, FCRLB, BTF3, LCE3A, SPDL1, RPL23A, SURF6, DYNC1LI2, RPL31, ANXA5, TTI1, VAC14, IFT74, CDCA5, POLA1, ARIH2, CEP170, COL6A3, CSNK1E, BORCS6, KIAA0930, NR2C2, TUBB4B, CCDC25, MAP7D1, LSM5, TXN, RCN1, WIPI2, HNRNPDL, CKAP2L, MRPL20, SNRPD2, RRBP1, RPS8, UHRF1, PDE2A, THBS4, SEMA5A, RNASEH2B, MRE11, UBTD1, PSMA5, PIGG, ERCC1, PSME2, RCOR3, POLR2L, FERMT1, CHRAC1, TMEM120B, CETN2, FH, RABGAP1, OGFOD1, CFAP68, MT-ATP6, LMNB1, PORCN, PYCR2, MAX, ECM1, HS6ST1, YWHAZ, GNB2, COPS9, TSR3, RPS21, TIMM8B, PTK7, INO80E, CLASRP, BIN3, FXR1, NEDD1, STIM1, FBXO22, COX7C, MLF2, MYL9, TMEM126A, GPR37, NDUFB2, SEC31A, BBX, CLIC4, RTL5, RPF2, SPIN4, NDC80, RAB12, TTL, DDX39A, TGFBR2, CRYAB, SETD5, TNPO1, VEZT, ATP5F1C, MRPS35, UQCRB, PTH1R, CHP1, HEXIM1, MAEA, ATP5MF, AHCYL1, ERBB3, ABHD17C, P4HA1, CREB1, KDM4B, PLD5, CASP2, EMC7, SCRN1, SLC26A8, PPIA, PALM2AKAP2, VEGFB, LIMA1, SNRPE, FERRY3, ARRDC3, CD44, HOXB4, NFKBIA, TCOF1, HOOK3, WSB1, UROD, NDUFC2, PSMD3, ZDHHC8, NDST1, FEN1, MAPKAPK2, RPL23, CHD3, RPL12, UCHL3, HLA-C, ARL6IP1, ENY2, CNN1, SGPP2, DNAJC19, ZBTB24, TOMM7, GLRX3, TOP2A, RASGEF1A, RPL27, RPL35A, MYO10, PLBD2, CLSTN1, BCL2L12, MCFD2, SSR4, GDF15, EIF3M, TUBB2A, SETD7, PDCD5, LDB1, HOXB5
